Paper: PMC12686805 (part 3 of 6)
Gene lists read by software from the paper's tables and supplementary files (Rummagene). Names were converted to human gene symbols, whatever the organism studied; row order is not kept.

Column: Table6.xlsx-9-gene_symbol
Genes (27): ADCY1, BCHE, CD24, CHRM3, EPN3, GGT6, ISL1, LRP1B, LRRC7, NIBAN1, NSG2, NUCB2, PRSS23, RAB15, RAB27B, RAP1GAP2, RHOV, SLC38A5, SPTBN2, SYT4, SYTL5, TCERG1L, TMEM184A, TMPRSS13, TRPA1, VAT1L, VIP

Column: Table6.xlsx-10-gene_symbol
Genes (114): AASS, ABCB1, ABCB11, ABCB6, ABCG2, ADRA2B, AMT, APOA4, ARL9, ARSD, ASCL2, AZIN2, B4GALNT1, B4GALT6, BBOX1, BTD, CANT1, CDH2, CES2, CHST15, CLSTN3, COL26A1, COL9A2, COLGALT2, CRB2, CRHR2, CSRP2, CYP26A1, CYP2W1, CYP4V2, DIPK1B, DYNC1I1, DYNLT5, EIF6, ELOVL2, ENOSF1, ENPP1, EPB41L4B, EPHX2, ETNK2, FAM124A, FAM20A, FCER2, FCGRT, FPGS, FST, FXYD6, GALM, GALT, GCK, GPC3, GPR176, HEBP1, HNMT, IFI6, IGF2, IGFBP1, IGFBP3, IGFBPL1, LGR5, LRAT, LY6E, MAPK4, MET, MISP, MTG1, MTSS1, MX1, MYL7, NDUFS2, NEK6, NINJ1, NLRX1, ORMDL3, PALMD, PAOX, PAX8, PCSK6, PDIA5, PEX5, PHB2, PIGC, PLAAT3, PROX1, PRRT1, PTPRS, PYGL, RAB43, RARRES2, RBFA, RDH5, RELN, RNF212, SALL1, SERPING1, SHF, SLC1A2, SLC20A2, SLC25A34, SLC6A6, SLITRK4, STARD5, STX1B, STYXL1, THEMIS2, THPO, TIPE1, TLR5, TRHDE, TSPAN7, TTC39C, ULK1, WFS1, WNT5B

Column: Table6.xlsx-11-gene_symbol
Genes (2370): AAMDC, ABCA13, ABCA2, ABCD2, ABHD14A, ABHD17B, ABHD8, ABL2, ACBD3, ACBD6, ACCS, ACD, ACE, ACP5, ACTG1, ACVR1, ACVR2B, ACVRL1, ADAM33, ADAMTS10, ADAMTS15, ADAMTS3, ADAMTS7, ADAR, ADCK2, ADCY2, ADCY6, ADCY7, ADGRA2, ADGRF5, ADGRG2, ADGRL2, ADGRL4, ADM5, ADNP, ADNP2, ADO, ADPGK, ADPRH, ADPRS, AFAP1L1, AFDN, AFF3, AFF4, AGAP1, AGAP3, AGBL5, AGFG1, AGGF1, AGO2, AGO3, AGO4, AGRN, AHCTF1, AHDC1, AKAP10, AKAP13, AKAP17A, AKAP8L, AKAP9, AKIRIN2, AKNA, ALG11, ALKBH1, ALKBH5, ALKBH6, ALKBH8, ALS2, ALYREF, AMBRA1, AMER2, AMIGO2, AMMECR1, AMOTL2, ANGPTL7, ANKAR, ANKIB1, ANKLE1, ANKLE2, ANKRD11, ANKRD12, ANKRD17, ANKRD24, ANKRD29, ANKRD45, ANKRD50, ANKRD52, ANKRD54, ANKRD6, ANKS3, ANO8, ANO9, ANP32B, ANP32E, AP1G1, AP3D1, AP4E1, AP4M1, APAF1, APBB2, APC, APC2, APCDD1, APH1A, APLN, APLP1, AQP10, AQP5, ARAP3, ARFGAP2, ARFGEF1, ARG2, ARGLU1, ARHGAP17, ARHGAP19, ARHGAP24, ARHGAP26, ARHGAP29, ARHGAP31, ARHGAP35, ARHGAP39, ARHGAP5, ARHGAP8, ARHGEF1, ARHGEF11, ARHGEF12, ARHGEF15, ARHGEF2, ARHGEF26, ARHGEF28, ARHGEF40, ARHGEF5, ARHGEF7, ARID1A, ARID3B, ARID4A, ARID4B, ARID5B, ARL15, ARL5B, ARL8A, ARMC5, ARMH1, ARNT2, ARRDC2, ARRDC3, ARRDC4, ARSI, ARVCF, ASAP1, ASAP2, ASB1, ASB7, ASCL3, ASNSD1, ASXL1, ASXL2, ASXL3, ATF6B, ATG2A, ATG2B, ATG4B, ATG9A, ATL1, ATN1, ATOH8, ATOSA, ATP10D, ATP1B2, ATP2A1, ATP2B1, ATP6V0A1, ATP6V0A4, ATP6V0E2, ATP6V1C2, ATP7A, ATP8A2, ATP9A, ATRNL1, ATRX, ATXN10, ATXN2, ATXN2L, ATXN7, ATXN7L1, ATXN7L3, ATXN7L3B, AURKB, AVIL, AXIN1, B3GALT1, B3GNT5, B3GNT7, B4GALNT4, B4GALT4, B9D1, BACH2, BAG6, BAHCC1, BAHD1, BAIAP2, BAP1, BAX, BAZ1B, BAZ2A, BAZ2B, BBC3, BCL2L1, BCL2L11, BCL6, BCL6B, BCL7A, BCL7C, BCL9L, BCLAF3, BCOR, BCORL1, BCR, BDP1, BEGAIN, BEND7, BFAR, BGLAP, BHLHE41, BICRA, BICRAL, BIRC2, BLM, BLOC1S6, BMP1, BMPER, BMPR2, BOD1, BOD1L1, BPGM, BRAT1, BRCA1, BRCC3, BRD1, BRD10, BRD3, BRD4, BRD7, BRF1, BRF2, BRINP2, BRPF3, BRWD3, BTBD2, C2CD2, CABCOCO1, CABIN1, CABLES1, CABLES2, CACNA1A, CACNA1D, CACNA1G, CACTIN, CADM1, CADPS2, CALCRL, CAMK1G, CAMKV, CAMSAP1, CAPN10, CAPRIN1, CAPS, CAPS2, CASC3, CASD1, CASP7, CATSPERT, CBFB, CBX2, CBX3, CBX5, CBX8, CCAR1, CCAR2, CCBE1, CCDC106, CCDC120, CCDC125, CCDC141, CCDC15, CCDC160, CCDC17, CCDC170, CCDC180, CCDC184, CCDC24, CCDC3, CCDC30, CCDC39, CCDC50, CCDC57, CCDC61, CCDC78, CCDC85B, CCDC88A, CCDC9, CCDC92, CCDC97, CCHCR1, CCK, CCN6, CCND1, CCNG2, CCNJ, CCNK, CCNL1, CCNL2, CCNY, CD200, CD300LG, CD93, CDAN1, CDC14A, CDC14B, CDC42SE2, CDC7, CDCA4, CDCP1, CDH24, CDH3, CDH6, CDIP1, CDK10, CDK12, CDK13, CDK17, CDK2, CDK3, CDK5RAP2, CDK9, CDKL5, CDKN1B, CDKN2C, CECR2, CELF2, CELSR1, CELSR2, CENPB, CENPW, CEP104, CEP112, CEP164, CEP290, CEP350, CEP68, CEP70, CEP83, CERS5, CETN3, CFAP157, CFAP20, CFAP210, CFAP298, CFAP410, CFAP44, CFAP46, CFAP54, CFAP61, CFAP70, CFAP91, CFAP92, CFLAR, CHADL, CHAF1B, CHCHD6, CHD1, CHD2, CHD4, CHD6, CHD7, CHERP, CHIC2, CHL1, CHPF2, CHRM4, CHST1, CHST11, CHST14, CHST7, CHTOP, CIAO3, CIC, CIMAP1B, CIMIP2B, CIP2A, CIRBP, CIZ1, CKS1B, CLCF1, CLCN1, CLCN6, CLCN7, CLDN11, CLDN15, CLDN3, CLDN34, CLEC1A, CLEC4A, CLHC1, CLIC2, CLIP2, CMTM7, CMYA5, CNKSR3, CNMD, CNNM3, CNOT11, CNOT12, CNOT3, CNOT6, CNOT6L, CNOT7, CNOT8, CNOT9, CNPPD1, CNTN2, CNTRL, CNTROB, COIL, COL11A1, COL11A2, COL13A1, COL27A1, COL2A1, COL4A3, COL6A6, COL9A1, COL9A3, COMMD4, COMMD7, COP1, CORIN, COXFA4L2, CPD, CPLANE2, CPNE2, CPNE5, CPSF1, CPSF6, CPSF7, CPT1C, CRABP1, CRAMP1, CREB3L2, CREB3L4, CREBBP, CREBZF, CRIP1, CRIP2, CRIP3, CRKL, CROCC, CROCC2, CRTC1, CRTC2, CSGALNACT1, CSGALNACT2, CSNK1D, CSNK1E, CSNK1G2, CSNK1G3, CSNK2A2, CSPG5, CSRNP2, CSTF2T, CTBP1, CTBP2, CTDP1, CTDSP1, CTDSP2, CTDSPL, CTNND1, CTSC, CUL3, CUL7, CUL9, CXXC1, CYB561D1, CYB5D1, CYFIP1, CYP26B1, CYREN, CYTH3, DAAM1, DAAM2, DACH1, DACT2, DAG1, DAGLA, DAZAP1, DBP, DCAF12, DCAF15, DCAF7, DCDC2B, DCHS2, DCLRE1C, DCP2, DDX20, DDX47, DEAF1, DENND1A, DENND2A, DENND4B, DENND6B, DEPP1, DEPTOR, DET1, DGCR2, DGCR6L, DGCR8, DGKD, DGKE, DGKH, DHH, DHX33, DHX58, DIDO1, DIP2A, DIP2B, DIP2C, DIPK1C, DIPK2A, DISP1, DISP3, DLEC1, DLG4, DLL4, DMWD, DNAAF1, DNAAF10, DNAAF2, DNAH1, DNAH11, DNAH2, DNAH3, DNAH9, DNAI4, DNAJB13, DNAJB2, DNAJC5, DNAJC7, DND1, DNM3, DNMT3A, DNPH1, DOC2B, DOCK3, DOCK6, DOK1, DOK4, DOP1B, DPH7, DPM2, DPP7, DR1, DRC1, DRC10, DRC2, DRC8, DSC2, DSCC1, DTNBP1, DTX1, DTX2, DTX3, DTX3L, DTYMK, DUSP23, DUSP26, DUSP6, DUSP7, DUT, DVL2, DYNC2I1, DYNLT4, DYRK1A, DYRK4, DZANK1, E2F5, E2F6, E2F7, E4F1, EDC3, EDC4, EDN1, EDN3, EDNRB, EFCAB14, EFCAB3, EFCAB6, EFHC1, EFNB3, EFR3B, EGFL6, EGFL7, EGLN1, EGLN2, EGR1, EGR2, EHMT2, ELAVL1, ELF2, ELF4, ELK1, ELK3, ELK4, ELN, ELOA, EMC1, EMC10, EMD, EMILIN1, EML3, EML4, EML6, ENDOU, ENG, ENKD1, ENPP2, ENTREP1, ENTREP3, EP300, EP400, EPB41L4A, EPCAM, EPHA2, EPHB4, EPN2, EPSTI1, ERAP1, ERBB3, ERBB4, ERC1, ERF, ERG, ERGIC1, ERICH1, ERICH2, ESAM, ETFBKMT, ETS1, ETS2, ETV1, ETV5, EVA1B, EXOC8, EXT1, EXT2, EXTL3, EYA3, EZR, F2RL1, F8, FAM107A, FAM107B, FAM110B, FAM110D, FAM117B, FAM120B, FAM120C, FAM13A, FAM161A, FAM171A1, FAM171A2, FAM181A, FAM193A, FAM193B, FAM219A, FAM228B, FAM234B, FAM3A, FAM43A, FANCF, FANCL, FAR2, FBH1, FBLL1, FBLN5, FBRS, FBXL14, FBXL19, FBXL20, FBXO11, FBXO27, FBXO28, FBXO31, FBXO33, FBXO34, FBXO4, FBXO46, FBXO48, FBXO7, FBXW10B, FBXW4, FBXW7, FCSK, FEM1A, FER1L6, FES, FGD1, FGD5, FGD6, FGF1, FGF10, FGF18, FGF22, FGFR2, FHL3, FHOD1, FIBIN, FIGNL1, FITM1, FJX1, FKBP8, FKRP, FLI1, FLRT2, FLT4, FMN1, FMN2, FMNL3, FN3KRP, FNBP1L, FNBP4, FNDC1, FNDC3B, FNIP2, FOXK2, FOXN2, FOXN4, FOXO1, FOXO3, FOXO4, FOXS1, FREM1, FRG1, FRMD4A, FRMD4B, FRMD8, FRMPD4, FRS3, FSCN1, FSD1L, FUBP1, FUS, FUT8, FXR2, FYN, FZD2, FZD6, FZD8, FZR1, GAB2, GABRB2, GALNT10, GALNT18, GAPVD1, GAS2L1, GAS2L2, GATAD1, GATAD2B, GATD1, GCC1, GCNT2, GDNF, GFOD2, GGA1, GGT5, GID4, GID8, GIGYF1, GIN1, GIT1, GJC2, GLCCI1, GMEB2, GNA14, GNAI1, GNB1L, GNB2, GNG7, GPANK1, GPAT4, GPATCH1, GPBP1, GPC1, GPC6, GPER1, GPM6A, GPR107, GPR135, GPR143, GPR161, GPR83, GPRIN3, GRAMD2A, GRB7, GREB1, GRIP2, GRK5, GSK3A, GSK3B, GTF2F1, GTF2I, GTF3C1, GTF3C3, GTPBP3, GTPBP6, GUCA1B, GYG1, GZF1, H1-0, H1-10, H3-3B, HACD2, HAUS5, HAUS6, HCFC1, HDAC2, HDAC3, HDAC5, HDAC7, HDDC2, HDGFL2, HEG1, HERPUD2, HES4, HEY1, HEYL, HHIPL1, HIC1, HIC2, HIF3A, HINFP, HIP1, HIPK1, HIRA, HIVEP1, HKDC1, HMBOX1, HMGB1, HMGB2, HMGN1, HMGN4, HMGXB3, HNRNPA0, HNRNPD, HNRNPL, HNRNPM, HNRNPU, HNRNPUL2, HOMER3, HOOK2, HOXA1, HOXA2, HOXA3, HOXA4, HOXB2, HOXB3, HOXB4, HOXB5, HOXB8, HOXC4, HP1BP3, HPS4, HS6ST1, HSD17B1, HSDL1, HSF1, HSPA12B, HSPA1A, HTRA2, HUNK, HYAL2, HYLS1, ICE1, ICOSLG, ID2, IDNK, IER5, IFFO1, IFT25, IFT27, IFT54, IFT57, IGF2BP2, IGF2R, IGFLR1, IGSF11, IGSF8, IGSF9, IHO1, IL17RA, IL17RC, IL27RA, ILF2, ILF3, INAFM1, INCENP, ING1, ING3, ING4, INO80, INO80C, INO80D, INPP1, INPP4B, INPP5E, INPPL1, INSYN2B, INTS12, INTS3, INTS4, IP6K1, IQCE, IQSEC1, IRF1, IRF2, IRF2BP1, IRF2BPL, IRGQ, ISLR, ISYNA1, ITGA1, ITGA2, ITGA4, ITGA8, ITGA9, ITGB3BP, ITGB8, ITM2C, ITPR3, ITPRIPL1, IZUMO4, JADE1, JAG2, JARID2, JCAD, JMJD8, JRK, JUND, KANSL2, KAT6A, KATNIP, KBTBD11, KBTBD6, KBTBD7, KCNA3, KCNAB3, KCNIP2, KCNJ12, KCNK13, KCNMB4, KCNN1, KCP, KCTD13, KCTD18, KCTD19, KCTD20, KCTD5, KCTD6, KDM2B, KDM4A, KDM4B, KDM5C, KDM6B, KDM7A, KHDRBS1, KHNYN, KHSRP, KIAA0753, KIAA0825, KIAA1217, KIAA1549, KIAA1586, KIAA1958, KIF17, KIF1C, KIF2C, KIF3C, KIFC2, KITLG, KLC1, KLF11, KLF2, KLHDC1, KLHDC8B, KLHL12, KLHL2, KLHL31, KMT2B, KMT2D, KMT2E, KMT5B, KMT5C, KPTN, KRABD2, KREMEN1, KRT39, KY, L3MBTL1, LAG3, LAMA3, LAMA5, LAMC3, LANCL3, LARGE1, LASP1, LATS1, LBH, LBR, LCA5, LCOR, LCORL, LDB2, LDLRAD3, LDLRAD4, LEMD2, LEMD3, LENG8, LFNG, LGALSL, LGI4, LIG1, LIN52, LIPE, LMNB1, LMNB2, LMNTD1, LMO2, LMTK1, LONRF1, LPAR2, LPCAT4, LPIN2, LRIG1, LRP10, LRP4, LRRC1, LRRC27, LRRC42, LRRC45, LRRC47, LRRC4C, LRRC71, LRRC8A, LRRCC1, LRRIQ1, LRRK2, LRRN4, LSAMP, LSM14B, LSM2, LTA4H, LTBP2, LTBP3, LTBP4, LUC7L, LUC7L2, LY6G5B, LYPD6, LYSMD4, MACF1, MACROD2, MACROH2A2, MADD, MAFK, MAGEF1, MAGI2, MAGI3, MAK, MALT1, MAML1, MAML2, MAN2C1, MANSC4, MAP10, MAP1LC3A, MAP1S, MAP2, MAP2K7, MAP3K1, MAP3K14, MAP3K3, MAP4K2, MAP4K4, MAP6, MAP7D2, MAPK7, MAPK8IP1, MAPK8IP3, MAPKAP1, MAPKAPK2, MARCHF7, MARCKSL1, MAT2B, MAZ, MBD1, MBD6, MBIP, MBLAC1, MCM2, MCM3, MCM3AP, MCM5, MCM6, MCM7, MCM8, MCTP2, MDFI, MDFIC, MDK, MDM4, MECOM, MED13, MED19, MED25, MED26, MED9, MEF2D, MEGF8, MEN1, MEPCE, MERTK, METTL17, METTL25B, MEX3A, MEX3B, MEX3D, MFAP3, MFHAS1, MFSD6, MGAT3, MGAT5, MGRN1, MIB2, MID2, MIER2, MIIP, MIS18BP1, MLLT1, MLLT10, MME, MMP11, MMRN2, MNS1, MNT, MOB3C, MOK, MORN3, MPHOSPH8, MPPE1, MRAS, MRC2, MRGBP, MRPL24, MS4A2, MSANTD2, MSI1, MSL1, MSL2, MST1R, MTA1, MTA2, MTERF4, MTF1, MTF2, MTFR2, MTHFD2L, MTMR10, MTMR12, MTURN, MVB12B, MXD3, MXD4, MYB, MYCN, MYEF2, MYH9, MYLIP, MYO10, MYO6, MYO9A, MYOM2, MYRF, MYRIP, N4BP1, NAA15, NAA30, NAA40, NAB2, NALF2, NANOS1, NATD1, NBEAL1, NCDN, NCK2, NCKAP5L, NCOA1, NCOA2, NCOR2, NCSTN, NDFIP1, NEDD4L, NEDD9, NEIL1, NEK11, NELFA, NELFB, NEMP2, NEURL1B, NEURL4, NFAT5, NFATC1, NFIA, NFIB, NFIX, NFKBIA, NGDN, NINL, NIPBL, NKD2, NKRF, NKTR, NLGN2, NMRAL1, NOD1, NOL12, NOL4L, NOS2, NOS3, NOSTRIN, NOTCH1, NOTCH2, NOTCH4, NOVA1, NOX4, NPAS2, NPAS3, NPC1, NPDC1, NPHP4, NPNT, NPR1, NR2C2, NR2F2, NR4A1, NRDE2, NRF1, NSD3, NSFL1C, NSMCE3, NSMCE4A, NT5C2, NTHL1, NTN4, NUCKS1, NUDT17, NUFIP2, NUMA1, NUMB, NUP188, NUP214, NUP35, NUP62CL, NUP98, NUTM1, NXT1, NXT2, OAZ1, OBSL1, ODAD1, OGFR, OGG1, OLFM1, OLFML2A, ORAI1, ORAI2, OSBPL6, OSGEP, OTUD1, OTUD7B, OVGP1, OXNAD1, OXT, OXTR, P2RX5, P2RY6, P3H1, P4HTM, PABPN1, PACRG, PACRGL, PAGR1, PAK4, PAK5, PALS1, PAM, PAN3, PANK2, PAQR8, PARP1, PARP11, PARP6, PARP9, PARVB, PASK, PATZ1, PAXBP1, PAXIP1, PBX2, PCDH12, PCDH17, PCDH19, PCED1A, PCGF2, PCGF3, PCIF1, PCMTD2, PCNT, PCNX3, PDAP1, PDE10A, PDE1C, PDGFB, PDGFRB, PDLIM1, PDZD2, PEAR1, PECAM1, PELP1, PENK, PEX14, PEX3, PFDN2, PFKL, PGAM5, PGF, PGM2L1, PHACTR2, PHC2, PHF1, PHF10, PHF19, PHF2, PHF20L1, PHF21A, PHF3, PHF8, PHLDA1, PHLPP1, PHRF1, PI4K2A, PIAS2, PIAS3, PIAS4, PICK1, PIEZO1, PIEZO2, PIGG, PIGQ, PIGV, PIGZ, PIH1D2, PIK3C2A, PIK3C2B, PIK3CB, PIK3R2, PIK3R6, PIM3, PIP4P1, PIP4P2, PIP5K1A, PIP5K1C, PIP5KL1, PITHD1, PITPNC1, PITPNM2, PJVK, PKD1, PKN1, PKN2, PKN3, PLA2G2C, PLAG1, PLAGL2, PLAUR, PLCE1, PLEKHA2, PLEKHA6, PLEKHA8, PLEKHD1, PLEKHF2, PLEKHG1, PLEKHG5, PLEKHH1, PLEKHH2, PLEKHH3, PLEKHM3, PLK2, PLK3, PLPPR3, PLXNA1, PLXNA3, PLXNB2, PLXNB3, PLXND1, PMEPA1, PML, PNKP, PNP, PNPLA6, PNRC1, POC1A, POC1B, PODXL, POFUT2, POLA2, POLD1, POLD2, POLG, POLM, POLR2A, POLR3GL, POLR3H, POLRMT, POMGNT1, POP4, POPDC3, POU2F1, POU6F1, PPCS, PPFIA1, PPIG, PPIL6, PPIP5K2, PPM1D, PPM1F, PPM1M, PPOX, PPP1R10, PPP1R16B, PPP1R37, PPP1R9A, PPP1R9B, PPP2R2A, PPP2R2D, PPP2R3B, PPP2R5B, PPP2R5E, PPP3CA, PPP4C, PPP4R3A, PRAM1, PRDM1, PRDM11, PRDM15, PRDM16, PRDM2, PRDM4, PRG4, PRKAB1, PRKACA, PRKAR1B, PRKCE, PRKD2, PROSER1, PRP4K, PRPF19, PRPF38B, PRPF4, PRPF6, PRR12, PRR14L, PRR15, PRR29, PRRC2A, PRRC2B, PRRC2C, PRRG4, PRRT4, PRSS12, PRTFDC1, PRTG, PRX, PSMD5, PSRC1, PTBP1, PTDSS2, PTGFR, PTK2, PTK7, PTOV1, PTPN1, PTPN12, PTPN23, PTPN4, PTPRB, PTPRD, PTPRE, PTPRG, PTPRM, PTPRR, PUDP, PURB, PURG, PUS10, PUS7, PWP2, PWWP2A, PWWP3A, PXDN, PYGO2, PYROXD2, QKI, QRICH2, QSER1, QTGAL, QTMAN, R3HCC1, R3HDM2, R3HDM4, RAB11FIP3, RAB11FIP5, RAB12, RAB21, RAB35, RAB36, RAB38, RAB39B, RAB3B, RAB40B, RAB40C, RAB5A, RAB6A, RAB6B, RABEP2, RABGAP1, RAC3, RAD18, RAD21, RAD50, RAD52, RAD54L2, RAI14, RAI2, RALB, RALGDS, RALGPS1, RALY, RAMP2, RANBP1, RANBP10, RAP2B, RAPGEF1, RAPGEF2, RAPGEF3, RAPGEF5, RARA, RASA1, RASA2, RASGRF2, RASGRP3, RASGRP4, RASIP1, RASL11A, RASSF1, RASSF10, RAVER1, RBBP4, RBBP6, RBBP8, RBCK1, RBFOX1, RBM10, RBM12B, RBM14, RBM23, RBM24, RBM25, RBM26, RBM33, RBM42, RBMS2, RBMS3, RBSN, RC3H1, RCAN1, RCC1, RCHY1, RCN2, RCOR1, RCOR2, REC8, RELA, RELB, RELL2, REM2, REPIN1, REST, REXO1, RFTN1, RFX1, RFX3, RFX7, RFXAP, RGL2, RGMA, RGS17, RGS3, RHBDD2, RHOBTB2, RHOT1, RIBC1, RIBC2, RICTOR, RIF1, RILPL2, RIMKLA, RIMKLB, RIN3, RING1, RIOX2, RIPK1, RIPOR1, RIPOR2, RITA1, RNASE10, RNASE13, RNASEH2A, RNASEL, RND2, RNF122, RNF125, RNF130, RNF135, RNF145, RNF152, RNF167, RNF187, RNF19B, RNF207, RNF213, RNF215, RNF227, RNF31, RNF32, RNF39, RNF44, RNF5, RNF6, RNPEP, ROBO1, ROBO2, ROM1, RPL26L1, RPP38, RPRD1B, RPRD2, RPS6KA1, RPTOR, RRAGA, RRM1, RRP1B, RRP8, RSBN1L, RSPH4A, RSPH9, RSRP1, RTEL1, RTKN, RTKN2, RTL6, RTN2, RTTN, RUBCN, RUFY4, RYR3, S100A14, SAAL1, SACM1L, SAFB, SAFB2, SALL2, SAMD1, SAMD14, SAMD8, SAMHD1, SAP130, SART1, SAV1, SAXO6, SBF1, SBNO1, SCAF1, SCAF4, SCAF8, SCAMP4, SCARA3, SCARF1, SCARF2, SCD5, SCML2, SCN3B, SCN9A, SCNN1B, SCRG1, SCRIB, SCUBE1, SCX, SDC3, SEC22C, SECISBP2L, SEL1L2, SEMA6A, SEMA6C, SEMA7A, SENP2, SENP3, SERPINB11, SERPINB9, SERPINE1, SERPINI1, SETD1A, SETD1B, SF1, SF3A1, SF3A2, SFI1, SFPQ, SFRP1, SFRP4, SFSWAP, SGIP1, SGMS2, SGO2, SH2D3C, SH3BP4, SH3BP5, SH3BP5L, SH3KBP1, SHANK1, SHANK3, SHE, SHLD2, SHROOM4, SIAH1, SIMC1, SIN3A, SINHCAF, SIPA1, SIPA1L1, SIRPA, SIRT1, SIRT6, SIVA1, SIX5, SKI, SLAIN1, SLBP, SLC12A9, SLC15A4, SLC16A9, SLC24A4, SLC25A28, SLC25A36, SLC25A44, SLC26A11, SLC26A2, SLC26A9, SLC27A3, SLC29A3, SLC2A8, SLC30A3, SLC30A4, SLC35A1, SLC35B2, SLC35B4, SLC38A7, SLC39A10, SLC44A1, SLC48A1, SLC49A4, SLC4A2, SLC52A2, SLC6A3, SLC6A9, SLC71A2, SLC75A1, SLC7A7, SLC8A2, SLC8A3, SLC9A5, SLC9A8, SLC9D1, SLCO2A1, SLF1, SLIT2, SMAD2, SMAP1, SMARCA2, SMARCA4, SMARCAL1, SMARCC1, SMARCC2, SMC3, SMG1, SMG6, SMIM15, SMIM32, SMIM9, SMKR1, SMNDC1, SMO, SMOX, SMPD2, SMPD3, SMUG1, SMURF1, SMURF2, SMYD3, SNAI1, SNAI2, SNAP25, SNAP47, SNAPC4, SNED1, SNRK, SNRNP70, SNRPB, SNX15, SNX17, SNX18, SNX24, SNX27, SNX29, SNX30, SNX9, SOCS3, SON, SORCS2, SOS2, SOWAHC, SOX12, SOX17, SOX4, SOX7, SP2, SP4, SPACA9, SPAG1, SPATA1, SPATA2, SPC25, SPECC1L, SPEN, SPINT2, SPOCK2, SPRED1, SPRED2, SPRTN, SPRY2, SPRY4, SPSB3, SPTBN1, SPTLC2, SRCIN1, SREK1, SRGAP1, SRGAP2, SRGAP3, SRPX2, SRRM1, SRRT, SRSF1, SRSF11, SRSF4, SRSF5, SRSF6, SS18L1, SSBP3, SSRP1, ST3GAL5, ST6GALNAC3, ST8SIA1, ST8SIA2, STAC2, STAC3, STAM, STARD3, STAT1, STC1, STIM2, STK17B, STK33, STK35, STMN1, STOM, STOML1, STOX2, STX16, STX1A, STX3, STX6, STXBP1, SULT2B1, SUSD5, SUV39H1, SV2B, SVOPL, SWSAP1, SWT1, SYNE2, SYNJ1, SYNPO, SYNPO2L, SYNPR, SYNRG, SYT7, SZT2, TAB2, TADA1, TADA2B, TAF15, TAF1C, TAF3, TAF4, TAF5, TAF6L, TAFA2, TAMALIN, TANC1, TAOK2, TAPBPL, TAPT1, TARDBP, TASOR, TBC1D10B, TBC1D12, TBC1D17, TBC1D22A, TBC1D22B, TBC1D7, TBC1D9B, TBCA, TBKBP1, TBL1X, TBL1XR1, TBX1, TCAP, TCEAL4, TCERG1, TCF19, TCF20, TCF3, TCF7L1, TCFL5, TCOF1, TCP11L1, TDG, TDRD1, TDRP, TEAD2, TEDC1, TEDC2, TELO2, TENT4A, TEP1, TERF2, TERF2IP, TESK1, TET3, TEX14, TEX261, TFCP2, TGFBRAP1, TGIF2, THAP11, THAP8, THBD, THOC2, THSD1, THSD7B, THSD8, TIA1, TIAL1, TIE1, TIGD5, TIMM29, TIMP3, TINF2, TJP2, TKT, TLDC2, TLE1, TLE3, TLE4, TLK2, TLR2, TM7SF3, TMCC1, TMCC3, TMEM107, TMEM115, TMEM132A, TMEM132E, TMEM145, TMEM151B, TMEM161A, TMEM164, TMEM170A, TMEM185A, TMEM200A, TMEM200B, TMEM201, TMEM204, TMEM215, TMEM232, TMEM245, TMEM271, TMEM65, TMEM67, TMEM74, TMEM9, TMEM94, TMOD3, TMPO, TNFAIP3, TNFRSF19, TNIP1, TNIP2, TNNI3, TNRC18, TNRC6B, TNS2, TNS3, TONSL, TOP1, TOP2B, TOP3A, TOR4A, TOX2, TP53, TP53I11, TPBG, TPD52L2, TPGS1, TPRG1L, TPST2, TRA2A, TRAM1L1, TRAPPC10, TRAPPC3L, TREM2, TRERF1, TRHR, TRIB2, TRIL, TRIM11, TRIM13, TRIM16, TRIM2, TRIM27, TRIM28, TRIM32, TRIM41, TRIM44, TRIM52, TRIM59, TRIM71, TRIM8, TRIP11, TRIP13, TRMT1L, TRMT44, TRPC1, TRPC4AP, TRPM5, TRRAP, TSC1, TSC22D1, TSC22D2, TSC22D3, TSC22D4, TSEN34, TSHZ1, TSLIG3C, TSNARE1, TSNAXIP1, TSPAN11, TSPAN14, TSPAN18, TSPAN3, TSPAN8, TSPYL1, TSSC4, TTC21A, TTC21B, TTC23, TTC28, TTC31, TTC34, TTC39B, TTC5, TTLL1, TTLL3, TTLL4, TTLL5, TTLL8, TUBB4B, TUBGCP6, TULP4, TUSC3, TUT1, TXLNA, TXNRD3, TYK2, TYMS, U2AF1, U2AF2, UACA, UBA1, UBALD2, UBAP2, UBE2D2, UBE2E3, UBE2G2, UBE2I, UBE2J2, UBE2L6, UBE2O, UBE2Q1, UBE2Z, UBE3B, UBQLN4, UBR4, UBTD1, UBTF, UBXN10, UBXN11, UBXN7, UCKL1, UNC119, UNC5D, UNK, UPF1, URM1, USF1, USHBP1, USP1, USP21, USP22, USP24, USP30, USP33, USP34, USP36, USP42, USP45, USP47, USP54, USP6NL, USP7, UST, UTS2B, UXS1, VANGL2, VARS2, VASH1, VAT1, VAV3, VEGFC, VGLL4, VPS18, VPS26C, VPS37C, VPS4A, VPS53, VSIG10L, VSIG8, VWA2, VWA3A, VWF, WASF3, WASL, WBP2, WDFY3, WDHD1, WDPCP, WDR25, WDR26, WDR31, WDR45B, WDR5, WDR53, WDR54, WDR83OS, WDR90, WDR91, WDSUB1, WDTC1, WFIKKN1, WIPF3, WIZ, WNK4, WNT11, WNT2, WNT3, WNT7A, WRAP53, WRAP73, WRNIP1, WSCD1, WTAP, WTIP, WWP1, XPR1, XRRA1, XTBD1, XXYLT1, YBEY, YJU2, YLPM1, YOD1, YPEL1, YPEL3, YTHDC1, YTHDF1, YTHDF2, YWHAG, YY1, ZBED4, ZBED5, ZBTB10, ZBTB14, ZBTB17, ZBTB20, ZBTB21, ZBTB22, ZBTB34, ZBTB37, ZBTB39, ZBTB45, ZBTB46, ZBTB48, ZBTB49, ZBTB6, ZBTB7A, ZC3H18, ZC3H3, ZC3H7A, ZC3H7B, ZCCHC14, ZCCHC3, ZDHHC14, ZDHHC17, ZDHHC18, ZDHHC8, ZER1, ZFAND2B, ZFAT, ZFHX2, ZFHX3, ZFP36L1, ZFP36L2, ZFP37, ZFP41, ZFP62, ZFP64, ZFP69, ZFTRAF1, ZFYVE1, ZFYVE27, ZFYVE9, ZHX2, ZKSCAN1, ZKSCAN4, ZMAT1, ZMIZ1, ZMIZ2, ZMYM2, ZNF142, ZNF174, ZNF180, ZNF212, ZNF22, ZNF248, ZNF250, ZNF263, ZNF276, ZNF304, ZNF316, ZNF319, ZNF335, ZNF34, ZNF341, ZNF362, ZNF366, ZNF384, ZNF395, ZNF398, ZNF407, ZNF414, ZNF423, ZNF438, ZNF444, ZNF451, ZNF467, ZNF48, ZNF496, ZNF500, ZNF503, ZNF507, ZNF512B, ZNF517, ZNF518A, ZNF550, ZNF574, ZNF575, ZNF576, ZNF579, ZNF581, ZNF582, ZNF583, ZNF592, ZNF606, ZNF608, ZNF609, ZNF618, ZNF620, ZNF629, ZNF646, ZNF652, ZNF653, ZNF667, ZNF668, ZNF687, ZNF689, ZNF74, ZNF740, ZNF76, ZNF775, ZNF777, ZNF783, ZNF784, ZNF787, ZNF79, ZNF830, ZNF846, ZNF862, ZNF865, ZNRF1, ZNRF3, ZSCAN2, ZSCAN25, ZSCAN26, ZSCAN29, ZSWIM6, ZSWIM8, ZSWIM9, ZUP1, ZXDB, ZYX, ZZEF1

Column: Table6.xlsx-12-gene_symbol
Genes (48): AP3B2, BEX5, BRSK2, CACNA2D3, CAPN6, CLDN10, CLTCL1, CTNND2, DPP6, DUSP9, ENPEP, EPOR, FAM131C, FOXO6, FREM2, GALR1, GFRA3, GLP1R, GPRIN2, GPSM1, GUCA2A, HCN4, HID1, IFT56, KCNJ5, KIF12, KIF1A, KRT20, NECAB3, NOL4, NRG3, OTOP3, PADI2, PAPPA2, PCSK2, PKHD1, PLPP4, RP1, SCG5, SCN2A, SHISA9, SLC30A2, SUSD4, SYPL2, SYT13, TMEM198, TMTC4, UGT8

Column: Table6.xlsx-13-gene_symbol
Genes (274): ABCA1, ABHD17A, ABHD2, ABI3, ABLIM3, ACSF2, ACSL5, ACSS1, ADAMTSL2, ADRB2, ALAS2, ALDH16A1, ALDH1B1, ALDH9A1, AMDHD1, AMDHD2, APELA, ARHGAP4, ASAH1, ASIC2, ASPSCR1, ATOX1, B3GLCT, BAD, BCL2A1, C5, C5AR2, CA8, CAMP, CAPSL, CARHSP1, CARNS1, CCNB2, CD14, CD163, CD247, CD36, CD68, CD81, CD84, CDO1, CEBPA, CEBPB, CEBPD, CERS2, CFP, CIAO2B, CMTM8, COBL, COL10A1, COLEC11, COTL1, CSF3R, CTSA, CTSH, CXCR1, CYP1A1, CYP27A1, CYP2B6, CYP7B1, DCXR, DDC, DDO, DGAT2, DGKZ, DHCR24, DHRS3, DNAI1, DOK3, DPP9, EBPL, ECI1, EHD3, ELOVL5, EMP2, EPHA1, EPN1, EPS8L2, EVA1A, F5, FADS1, FADS2, FAM163A, FAM177B, FAM89A, FCER1G, FERMT3, FGFR4, FGFRL1, FGL1, FGR, FLVCR2, FN1, FRAT1, FURIN, FZD4, G0S2, GAA, GAL3ST1, GIMAP6, GLRX5, GPSM3, GPX4, GRAMD4, GSTO1, GUSB, GYPC, GZMA, GZMB, HBM, HCK, HHEX, HK3, HSD11B1, HSD17B11, ICAM1, ICAM3, IDO2, IFI35, IFNAR2, IHH, IL10RA, IL13RA2, ILDR2, ILRUN, INPP5D, INSIG2, IRF7, ITGAL, ITGB2, KCNC3, KCNE1, KCNK10, KIF19, KLHL25, L1TD1, LAMP1, LCAT, LGALS9, LPCAT3, LRP5, LRRC18, LSR, LST1, LTB4R, LTF, LY6G6F, LYPD1, MAF, MAN1A1, MAN1C1, MAN2B1, MAOB, MARCO, MASP1, MCEMP1, MFSD2A, MGST1, MKNK2, MLLT6, MPC2, MPND, MPP1, MRC1, MX2, MYH14, MYORG, NAT16, NCF1, NCR3, NEBL, NFAM1, NFE2, NFIL3, NHERF2, NLRP12, NME4, NRBP2, NRROS, NUP210, OAS1, OCEL1, OXER1, PADI4, PALM3, PDE3B, PEAK3, PERP, PLA2G15, PLCXD1, PLEK, PLXNA4, PNPLA2, PODNL1, PON3, POR, PRDX6, PRKCZ, PRSS57, PTMS, PTPN7, PXDC1, PYM1, RAB17, RAB20, RAC2, RAPH1, RASL10B, RDH16, RENBP, RNASEK, ROPN1L, RUSC1, S100A12, SACK1E, SCARB1, SDK2, SELENBP1, SEMA4G, SHC4, SIK1, SLC11A1, SLC12A7, SLC15A2, SLC16A14, SLC22A23, SLC29A1, SLC2A4RG, SLC2A6, SLC30A1, SLC30A10, SLC31A1, SLC39A4, SLC39A8, SLC49A3, SLC66A2, SLC6A12, SLPI, SMAP2, SP5, SPAG17, SPI1, SREBF1, ST6GAL1, STAB1, SULT1A1, SYK, TBXA2R, TCF7, TEKT1, TFRC, TGFB1, TIPE2, TK1, TLE5, TMC8, TMEM140, TMEM259, TNFRSF1B, TRAF4, TRAPPC9, TRPV6, TTC7A, TTYH3, TUBB1, UHMK1, UNC93A, UNC93B1, VASH2, VNN1, VPS28, WAS, WDFY4, XDH

Column: Table6.xlsx-14-gene_symbol
Genes (50): A1CF, ACACB, ADAM23, AFM, ANKS4B, AZGP1, CBS, CRYM, DAO, DMBT1, DNAJC12, FOXA3, GAMT, GAS2, GATA4, GCAT, GJB1, GLS2, GNMT, GPLD1, GPR12, HNF4G, HSD3B2, KLB, LGALS2, MAT1A, MNX1, MST1, NR0B2, NR5A2, ONECUT1, OSGIN1, PLA1A, PLPPR1, PRDX4, RANBP3L, RIPPLY1, SDSL, SFRP5, SLC16A10, SLC16A12, SLC25A45, SLC2A9, SLC38A3, SLC39A5, ST8SIA3, SVOP, THRSP, TMEM97, UNC5CL

Column: Table6.xlsx-15-gene_symbol
Genes (45): A3GALT2, ADAMTS14, ADM2, ADRA1B, ARHGAP44, CBLN2, CCDC187, CCKBR, CD164L2, CFAP65, CFTR, CHAC1, CHGA, CRACR2B, DLG2, DNAH6, ELAPOR1, ESM1, ESR2, FUT1, FUT4, GALNT3, HS3ST5, HSD17B2, KCNE3, LEFTY1, MESP2, MLPH, MYLK3, MYO5C, NEU4, NPTX2, NSUN7, RASEF, RETNLB, RIPPLY3, SFTPD, SMIM31, SPHKAP, STX19, TENT5C, TMEM116, TMEM163, VIPR2, ZBBX

Column: Table6.xlsx-16-gene_symbol
Genes (29): ACP6, ANO1, C1R, C1S, CA10, CAPN5, CSMD3, CTSF, FAM149A, FAM162A, GALNT13, GSTA4, HLF, HMCN2, IGF1, LRRN2, MOXD1, NRXN1, PID1, PMM1, PRIMA1, PRKCA, PRR16, SHISA3, SPRY3, SYT12, TPST1, VCAM1, ZFHX4
